Paper: PMC7865037
Source: Rummagene, which extracts columns of genes from supplementary tables. Genes are given as human symbols even where the study used another organism, and not in the table's order.

Column: 41598_2021_Article_82332.nxml--Unnamed_0
Caption: the other hand, “MinPSIS-InterCoxNet” and “MinPSIS-InterCoxLasso” only detected 15 and one genes, respectively. Table **3**  List of the top five genes from the 29 genes selected by Cox-TOTEM with the largest absolute coefficient estimates and their corresponding coefficient estimates and p-values (in parentheses) when fitting a Cox model in each cancer typeOVPPAP2CSLC19A1SPRR2EEIF4E3IFRD2
Genes (5): SLC19A1, SPRR2E, EIF4E3, IFRD2, PLPP2
